Gene lists read by software from the paper's tables and supplementary files (Rummagene). Names were converted to human gene symbols, whatever the organism studied; row order is not kept.

Genes (14): CD209 CLEC4D CLEC4E CLEC6A CLEC7A ITGAM ITGB2 LGALS3 MRC1 NLRC4 NLRP10 SCARF1 TLR4 TLR7
Column: Table_2.xlsx-Protein_list-Table_S2_Lists_of_proteins_included_in_the_STRING_Cytoscape_analysis
Caption: (PRR) and glycosylation enzymes, based on the work of Schjoldager et al. (30) ( **Table S2**)  Click here for additional data file

Genes (213): A4GALT A4GNT ABO ALG1 ALG10 ALG10B ALG11 ALG12 ALG13 ALG14 ALG2 ALG3 ALG5 ALG6 ALG8 ALG9 B3GALNT1 B3GALNT2 B3GALT1 B3GALT2 B3GALT4 B3GALT5 B3GALT6 B3GAT1 B3GAT2 B3GAT3 B3GLCT B3GNT2 B3GNT3 B3GNT4 B3GNT5 B3GNT6 B3GNT7 B3GNT8 B3GNT9 B4GALNT1 B4GALNT2 B4GALNT3 B4GALNT4 B4GALT1 B4GALT2 B4GALT3 B4GALT4 B4GALT5 B4GALT6 B4GALT7 B4GAT1 C1GALT1 C1GALT1C1 CHPF CHPF2 CHST1 CHST10 CHST11 CHST12 CHST13 CHST14 CHST15 CHST2 CHST3 CHST4 CHST5 CHST6 CHST7 CHST8 CHST9 CHSY1 CHSY3 COLGALT1 COLGALT2 CSGALNACT1 CSGALNACT2 DPAGT1 DPM1 DPY19L1 DPY19L2 DPY19L3 DPY19L4 DSE DSEL EOGT EXT1 EXT2 EXTL1 EXTL2 EXTL3 FKRP FKTN FUT1 FUT2 FUT3 FUT4 FUT5 FUT6 FUT7 FUT8 FUT9 GAL3ST1 GAL3ST2 GAL3ST3 GAL3ST4 GALNT1 GALNT10 GALNT11 GALNT12 GALNT13 GALNT14 GALNT15 GALNT16 GALNT17 GALNT18 GALNT2 GALNT3 GALNT4 GALNT5 GALNT6 GALNT7 GALNT8 GALNT9 GALNTL5 GALNTL6 GCNT1 GCNT2 GCNT3 GCNT4 GCNT7 GLCE GXYLT1 GXYLT2 HS2ST1 HS3ST1 HS3ST2 HS3ST3A1 HS3ST3B1 HS3ST4 HS3ST5 HS3ST6 HS6ST1 HS6ST2 HS6ST3 LARGE1 LARGE2 LFNG MFNG MGAT1 MGAT2 MGAT3 MGAT4A MGAT4B MGAT4C MGAT4D MGAT5 MGAT5B NDST1 NDST2 NDST3 NDST4 OGT PGAP4 PIGA PIGB PIGM PIGV PIGZ POFUT1 POFUT2 POFUT3 POFUT4 POGLUT1 POGLUT2 POGLUT3 POMGNT1 POMGNT2 POMT1 POMT2 RFNG RXYLT1 ST3GAL1 ST3GAL2 ST3GAL3 ST3GAL4 ST3GAL5 ST3GAL6 ST6GAL1 ST6GAL2 ST6GALNAC1 ST6GALNAC2 ST6GALNAC3 ST6GALNAC4 ST6GALNAC5 ST6GALNAC6 ST8SIA1 ST8SIA2 ST8SIA3 ST8SIA4 ST8SIA5 ST8SIA6 STT3A STT3B TMTC1 TMTC2 TMTC3 TMTC4 TPST1 TPST2 UGCG UGGT1 UGGT2 UGT8 UST XXYLT1 XYLT1 XYLT2
Column: Table_2.xlsx-Protein_list-Unnamed_1
Caption: (PRR) and glycosylation enzymes, based on the work of Schjoldager et al. (30) ( **Table S2**)  Click here for additional data file

Genes (11): A4GALT B3GAT1 B4GALT1 C1GALT1 C1GALT1C1 FUT4 GCNT2 LARGE1 MGAT5 ST6GAL1 ST8SIA2
Column: Table_2.xlsx-Protein_list-Unnamed_2
Caption: (PRR) and glycosylation enzymes, based on the work of Schjoldager et al. (30) ( **Table S2**)  Click here for additional data file

Genes (108): AKT1 ALOX15 ALOX5 ANXA1 BATF BCL2 BCL2L1 BCL6 BIRC5 CCL11 CCL2 CCL22 CCND1 CD36 CDKN1A CEBPD COL1A2 CXCL8 F13A1 FASLG FCER2 FGF2 FN1 FOS FOXO1 FOXO3 FSCN1 GATA3 HGF HIF1A HMOX1 HSP90AA1 HSP90B1 HSPA8 ICAM1 IL10 IL12A IL12B IL13 IL13RA1 IL13RA2 IL17A IL17F IL18 IL1A IL1B IL23A IL23R IL2RG IL4 IL4R IL6 IL6R IRF4 ITGAM ITGAX ITGB1 ITGB2 JAK1 JAK2 JAK3 JUNB LAMA5 LBP LCN2 LIF MAOA MCL1 MMP1 MMP2 MMP3 MMP9 MUC1 MYC NANOG NDN NOS2 OPRD1 OPRM1 OSM PIK3R1 PIM1 POMC POU2F1 PTGS2 RHOU RORA RORC S1PR1 SAA1 SOCS1 SOCS3 SOCS5 SOX2 STAT1 STAT3 STAT6 TGFB1 TIMP1 TNF TNFRSF1B TP53 TWIST1 TYK2 VCAM1 VEGFA VIM ZEB1
Column: Table_2.xlsx-Protein_list-Unnamed_3
Caption: (PRR) and glycosylation enzymes, based on the work of Schjoldager et al. (30) ( **Table S2**)  Click here for additional data file

Genes (23): BCL2 BCL2L1 FOS IL10RA IL10RB IL17A IL22 IL22RA1 IL22RA2 JAK1 JUN MAPK1 MAPK10 MAPK3 MAPK8 MAPK9 MYC SOCS3 STAT1 STAT3 STAT5A STAT5B TYK2
Column: Table_2.xlsx-Protein_list-Unnamed_4
Caption: (PRR) and glycosylation enzymes, based on the work of Schjoldager et al. (30) ( **Table S2**)  Click here for additional data file

Paper: PMC9248261
